Paper: PMC7690732
Source: Rummagene, which extracts columns of genes from supplementary tables. Genes are given as human symbols even where the study used another organism, and not in the table's order.

Column: cells-09-02345.nxml--INNITIAL_SYMBOL
Caption: and the complete list of these receptors with their main information is presented in **Table 1**  Classification of metabolite sensing-G-protein-coupled receptors (GPCRs) according the nature of their specific agonists. This table includes the specific endogenous agonists reported so far, the G proteins linked to each receptor, and the information about the corresponding gene (approved symbol, aliases, and name of the gene group) [16]. (FFA, free fatty acid; FFAR, free fatty acid receptor; HCA, hydroxycarboxylic acid; TA, trace amines; CaS receptor, calcium sensing receptor)FFAR1FFAR2FFAR3FFAR4GPR84GPR119HCAR1HCAR2HCAR3CASRTAAR1GPR35GPR142GPBAR1GPR65GPR68GPR4GPR132SUCNR1
Genes (18): CASR FFAR1 FFAR2 FFAR3 FFAR4 GPBAR1 GPR119 GPR132 GPR142 GPR35 GPR4 GPR65 GPR68 GPR84 HCAR1 HCAR2 HCAR3 SUCNR1
